Paper: PMC12384711
Gene lists read by software from the paper's tables and supplementary files (Rummagene). Names were converted to human gene symbols, whatever the organism studied; row order is not kept.

Column: cells-14-01269.nxml-Table_1-Target_s
Genes (17): ARG2, ATM, CYBB, DDR1, GRIN2D, HMGA2, KLF4, MAP3K3, MAPK1, MARCHF8, MYLK, NOS3, PPP2CA, SIRT1, STAT3, VEGFA, ZEB1

Column: cells-14-01269.nxml-Table_4-Target_s
Genes (6): AKT1, BMP7, HMGB1, MECOM, ROCK2, SDC1
